Paper: PMC9763862
Gene lists read by software from the paper's tables and supplementary files (Rummagene). Names were converted to human gene symbols, whatever the organism studied; row order is not kept.

Column: mmc1.docx-0-Gene_Symbol1
Genes (125): SIK1, STK38L, RHOU, ETV7, ALDH1A1, CCN3, SLC35C1, TUBB3, CMBL, VCAM1, P2RX2, CDCA2, DNAH17, GOLM1, RTEL1, MIOX, OLFM4, C8G, KCNE3, ATP10B, TNFSF10, SLC13A2, SLC5A8, IFNGR1, TMEM252, PXDC1, SLC6A14, LIPE, ABHD3, SLC2A9, SLC7A1, RAB15, TSHZ3, BTBD6, PGM5, PTGER4, EPHB3, PGM2L1, CDH3, SBNO2, RBBP7, PMP22, TUBB6, CD99, SLC28A3, PDGFB, PPP1R14D, NPFFR1, MMP9, ZPLD1, CEMIP, TC2N, RHOV, RAB7B, IL22RA2, MFGE8, SLC37A2, GOLPH3L, STEAP3, FKBP9, CD300LG, RASAL1, MMP7, S100B, FLVCR2, CRACD, ARL11, CSF3R, MST1, ADGRG2, CREB3L1, P2RY6, ALCAM, GABARAPL1, SLC46A1, GDAP1, EMB, CEBPB, CERS4, ABCD3, RASGRP1, CD14, EHF, RGS16, GJB1, BMP3, TNFRSF6B, SMOX, AADAC, ASS1, IL4I1, AMN, FFAR4, NOS2, CDHR1, TENM3, CHST3, SLC5A9, TIFA, SIPA1L2, PRSS23, IFI30, ABCG2, FOLH1, SLC2A1, GK5, IL20RA, VILL, G6PC3, MAP1A, PLEKHG7, RTN1, CCR6, SGCB, FAM135A, SHH, CALR, ICOSLG, S100A12, PLBD2, ENTPD8, LYG2, G0S2, STEAP4, CA2
